Paper: PMC11993378
Source: Rummagene, which extracts columns of genes from supplementary tables. Genes are given as human symbols even where the study used another organism, and not in the table's order.

Column: 9732063002001683.nxml-Table_1-Gene_ID
Genes (16): CSTB GSTP1 S100A9 ANXA1 ENO1 PRDX5 CA1 LTF SERPINB9 IGLL5 IL1RN PGAM1 PRDX6 ALB IGL HP

Column: 9732063002001683.nxml-Table_4-Protein_Symbol
Genes (9): FAIM2 PGAM1 ENO1 ANXA1 IGLL5 S100A9 CSTB LTF GSTP1
